Gene lists read by software from the paper's tables and supplementary files (Rummagene). Names were converted to human gene symbols, whatever the organism studied; row order is not kept.

Genes (10): ALDH1A1, ALDH1A2, ALDH1A3, ALDH1B1, ALDH2, ALDH3A1, ALDH3A2, ALDH3B1, ALDH3B2, ALDH7A1
Column: ijms-25-11512.nxml-Table_6-Primary_Antibody; ijms-25-11512.nxml-Table_7-Target_Gene

Paper: PMC11546810
